Paper: PMC6764844
Gene lists read by software from the paper's tables and supplementary files (Rummagene). Names were converted to human gene symbols, whatever the organism studied; row order is not kept.

Column: v1.xml-Table_1-Nucleases
Genes (6): MIF, APEX1, FEN1, EXO1, MRE11, DNA2
